Gene lists read by software from the paper's tables and supplementary files (Rummagene). Names were converted to human gene symbols, whatever the organism studied; row order is not kept.

Genes (17): ADAMTSL3, ADCY2, ALDH1A1, CDHR3, CHRM3, FAM227B, FHL2, GSDMA, GSDMB, IKZF3, INPP4B, KTN1, LRRC3C, MYO1F, RNF144A, SIK3, SLC26A1
Column: elife-84315.pdf-3-Unnamed_2

Genes (13): AP3B1, GUCY1A2, HDHD5, MAGI2, NAALADL2, NLGN1, PDE10A, PPP2R5A, RAD18, SEMA6D, SLC9B1, SPMIP6, SV2C
Column: elife-84315.pdf-4-Unnamed_2

Genes (7): CYRIA, MAGI2, NAALADL2, NLGN1, PDE10A, PPP2R5A, SV2C
Column: elife-84315.pdf-26-Unnamed_0

Paper: PMC10292845
